Paper: PMC7736892
Source: Rummagene, which extracts columns of genes from supplementary tables. Genes are given as human symbols even where the study used another organism, and not in the table's order.

Column: 41598_2020_78651_MOESM1_ESM.docx-0-Gene_symbol
Caption: Master Mix (Thermofisher), 10 ng cDNA and 250 nM of each primer (Supplementary Table **S1**)  Supplementary Information
Genes (11): GAPDH, PYCARD, NLRP3, NLRP1, CASP1, CASP4, NLRC4, AIM2, IL18, CASP5, NLRP6
